Paper: PMC4854811
Gene lists read by software from the paper's tables and supplementary files (Rummagene). Names were converted to human gene symbols, whatever the organism studied; row order is not kept.

Column: v1.xml-Table_4-Antigen
Genes (6): DPP4, CD4, PTPRC, CD163, ITGA6, CD8A
